Paper: PMC8060571
Gene lists read by software from the paper's tables and supplementary files (Rummagene). Names were converted to human gene symbols, whatever the organism studied; row order is not kept.

Column: fgene-12-607965.nxml--Epilepsy_gene
Caption: variant, one with a pathogenic HIVEP2 variant, and one with likely pathogenic RARS2 variants (**Table 1**)  Summary of monogenic variants for a series of 17 cases of DEE/EE with ESESKCNQ2KCNA2GRIN2ASLC9A6HIVEP2RARS2
Genes (6): GRIN2A HIVEP2 KCNA2 KCNQ2 RARS2 SLC9A6

Column: Table_1.DOC-0-Gene
Caption: used Polyphen21 and SIFT2. For available original data, after assessing the known epilepsy genes (**Supplementary Table 1**)  Click here for additional data file
Genes (42): AARS1 ABAT ABCC2 ABCC8 ACADSB ACOX1 ACTB ACY1 ADAM22 ADCY5 ADGRG1 ADGRV1 ADK ADSL AFG3L2 AGA AHI1 AKT1 ALDH4A1 ALDH5A1 ALDH7A1 ALG1 ALG11 ALG12 ALG13 ALG2 ALG3 ALG6 ALG8 ALG9 ALPL AMACR AMER1 AMT AP3B2 AP4S1 APOL2 APOL4 APP APTX ARG1 ARHGAP31

Column: Table_1.DOC-0-Gene_1
Caption: used Polyphen21 and SIFT2. For available original data, after assessing the known epilepsy genes (**Supplementary Table 1**)  Click here for additional data file
Genes (42): ARHGEF15 ARHGEF9 ARL13B ARSA ARSB ARSL ARV1 ARX ASAH1 ASPA ATIC ATN1 ATP13A2 ATP13A4 ATP1A2 ATP1A3 ATP2A2 ATP5F1A ATP6AP2 ATP7A ATPAF2 ATRX ATXN10 B4GALT1 BANK1 BCKDHA BCKDHB BCKDK BCS1L BOLA3 BRAF BSN BTD C4A CACNA1A CACNA1H CACNB4 CACNG2 CAD CARS2 CASK MTRFR

Column: Table_1.DOC-0-Gene_2
Caption: used Polyphen21 and SIFT2. For available original data, after assessing the known epilepsy genes (**Supplementary Table 1**)  Click here for additional data file
Genes (42): CASR CC2D2A CDH13 CDH9 CDKL5 CEP152 CEP290 CHD2 CHD7 CHI3L1 CHRNA2 CHRNA3 CHRNA4 CHRNA5 CHRNA7 CHRNB2 CLCN2 CLCN4 CLCNKA CLCNKB CLN3 CLN5 CLN6 CLN8 CNPY3 CNTN5 CNTNAP2 COA5 COG1 COG4 COG5 COG6 COG7 COG8 COL18A1 COL1A1 COL4A1 COMT COQ2 COQ8A COQ9 COX14

Column: Table_1.DOC-0-Gene_3
Caption: used Polyphen21 and SIFT2. For available original data, after assessing the known epilepsy genes (**Supplementary Table 1**)  Click here for additional data file
Genes (42): COX15 COX6B1 CPA6 CPLX1 CPS1 CPT1A CPT2 CSTB CTNNA3 CTSA CTSD CTSF CUL4B CYB5R3 CYBB CYFIP2 CYP2R1 CYP2U1 D2HGDH DAO DAOA DBH DBT DCX DDC DDOST DENND5A DEPDC5 DGKD DHCR7 DHFR DIAPH3 DISC1 DLD DMPK DNAJC5 DNAJC6 DNASE1 DNM1 DOCK6 DOCK7 DOLK

Column: Table_1.DOC-0-Gene_4
Caption: used Polyphen21 and SIFT2. For available original data, after assessing the known epilepsy genes (**Supplementary Table 1**)  Click here for additional data file
Genes (42): DPAGT1 DPM1 DPM3 DPYD DRD2 DRD3 DTNBP1 EBP ECM1 EEF1A2 EFHC1 EHMT1 EIF2B1 EIF2B2 EIF2B3 EIF2B4 EIF2B5 ELP4 EMX2 EPB41L1 EPHB2 EPM2A ERBB4 ERLIN2 ETFA ETFB ETFDH EVC FADD FASN FASTKD2 FBP1 FCGR2B FGD1 FGF12 FGF8 FGFR3 FH FKRP FKTN FLNA FLVCR2

Column: Table_1.DOC-0-Gene_5
Caption: used Polyphen21 and SIFT2. For available original data, after assessing the known epilepsy genes (**Supplementary Table 1**)  Click here for additional data file
Genes (42): FOLR1 FOXG1 FOXP2 FOXRED1 FRRS1L FUCA1 G6PD GABBR2 GABRA1 GABRA6 GABRB1 GABRB2 GABRB3 GABRD GABRG2 GALC GALNS GAMT GATAD2B GATM GBA1 GCDH GCK GCSH GFAP GLB1 GLDC GLRA1 GLRB GLUD1 GLUL GNAO1 GNE GNPTAB GNPTG GNS GOSR2 GPC3 GPHN GRIA3 GRIN1 GRIN2A

Column: Table_1.DOC-1-Gene
Caption: used Polyphen21 and SIFT2. For available original data, after assessing the known epilepsy genes (**Supplementary Table 1**)  Click here for additional data file
Genes (42): GRIN2B GRIN2D GRN GSS GUF1 GUSB GYS1 HAX1 HCN1 HDAC4 HEXA HEXB HFE HGSNAT HLA-DQA1 HLA-DQB1 HNF1B HNRNPH1 HNRNPU HP HPD HRAS HSD17B10 HSD17B4 HTR2A HTT HYAL1 IDH2 IDS IDUA IER3IP1 IFNG IL6 INPP5E INS INSR IQSEC2 ITPA KCNA1 KCNA2 KCNB1 KCNC1

Column: Table_1.DOC-1-Gene_1
Caption: used Polyphen21 and SIFT2. For available original data, after assessing the known epilepsy genes (**Supplementary Table 1**)  Click here for additional data file
Genes (42): KCNC2 KCNH1 KCNH5 KCNJ1 KCNJ10 KCNJ11 KCNMA1 KCNQ1 KCNQ2 KCNQ3 KCNT1 KCNT2 KCTD7 KDM5C KIF11 KIF1A KMT2D KRAS KRIT1 L2HGDH LAMA2 LARGE1 LBR LGI1 LGR4 LIAS LIG4 LMX1B LRPPRC MAGI1 MAGI2 MAGT1 MAN1B1 MANBA MAP2K1 MAP2K2 MAPK10 MBD5 MCCC2 MCOLN1 MCPH1 MDGA2

Column: Table_1.DOC-1-Gene_2
Caption: used Polyphen21 and SIFT2. For available original data, after assessing the known epilepsy genes (**Supplementary Table 1**)  Click here for additional data file
Genes (42): MDH2 ME2 MECP2 MED12 MEF2C MFSD8 MGAT2 MLC1 MMACHC MMUT MOCS1 MOCS2 MOCS3 MOGS MPC1 MPDU1 MPI MR1 MTHFR MTOR MTR MTRR NAGLU NDE1 NDN NDUFA1 NDUFA11 NDUFA2 NDUFAF1 NDUFAF2 NDUFAF3 NDUFAF4 NDUFAF5 NDUFB3 NDUFS1 NDUFS2 NDUFS3 NDUFS4 NDUFS6 NDUFS7 NDUFS8 NDUFV1

Column: Table_1.DOC-1-Gene_3
Caption: used Polyphen21 and SIFT2. For available original data, after assessing the known epilepsy genes (**Supplementary Table 1**)  Click here for additional data file
Genes (42): NDUFV2 NECAP1 NEDD4L NEU1 NF1 NF2 NGLY1 NHLRC1 NHS NID2 NOTCH3 NPC1 NPC2 NPHP1 NPHS1 NR3C1 NRAS NRXN1 NTNG1 NTRK2 NUBPL OFD1 OPA1 OPHN1 OTC PAFAH1B1 PAH PAK3 PANK2 PAX6 PC PCCA PCDH19 PCNT PDHA1 PDHX PDSS1 PDSS2 PEX1 PEX10 PEX12 PEX13

Column: Table_1.DOC-1-Gene_4
Caption: used Polyphen21 and SIFT2. For available original data, after assessing the known epilepsy genes (**Supplementary Table 1**)  Click here for additional data file
Genes (42): PEX14 PEX16 PEX19 PEX2 PEX26 PEX3 PEX5 PEX6 PEX7 PGAP2 PGAP3 PGK1 PGM1 PHF6 PHGDH PIGA PIGL PIGN PIGO PIGP PIGV PIGW PIGY PLA2G6 PLCB1 PLP1 PLPBP PMM2 PNKD PNKP PNPO POLG POMGNT1 POMT1 POMT2 PPOX PPT1 PQBP1 PRICKLE1 PRICKLE2 PROC PRODH

Column: Table_1.DOC-1-Gene_5
Caption: used Polyphen21 and SIFT2. For available original data, after assessing the known epilepsy genes (**Supplementary Table 1**)  Click here for additional data file
Genes (42): PRRT2 PSAP PSAT1 PTCH1 PTPN11 PTPN22 PUS1 QDPR RAB39B RAB3GAP1 RAF1 RANBP2 RARS2 RBFOX1 RBFOX2 RBFOX3 RELN RFT1 RHOBTB2 RNASEH2A RNASEH2B RNASEH2C ROGDI RPGRIP1L RPIA RTN4R RYR1 RYR3 SAMHD1 SCARB2 SCN1A SCN1B SCN2A SCN3A SCN4A SCN8A SCN9A SCO2 SDHA SERPINI1 SETBP1 SGCE

Column: Table_1.DOC-2-Gene
Caption: used Polyphen21 and SIFT2. For available original data, after assessing the known epilepsy genes (**Supplementary Table 1**)  Click here for additional data file
Genes (17): SGSH SHANK3 SHH SHOC2 SIK1 SIX3 SLC12A5 SLC13A5 SLC16A2 SLC17A5 SLC19A3 SLC1A2 SLC1A3 SLC20A2 SLC25A12 SLC25A15 SLC25A19

Column: Table_1.DOC-2-Gene_1
Caption: used Polyphen21 and SIFT2. For available original data, after assessing the known epilepsy genes (**Supplementary Table 1**)  Click here for additional data file
Genes (17): SLC25A22 SLC26A4 SLC2A1 SLC35A1 SLC35A2 SLC35C1 SLC46A1 SLC6A1 SLC6A8 SLC9A6 SLC9A9 SMC1A SMPD1 SMS SNIP1 SNRPN SOBP

Column: Table_1.DOC-2-Gene_2
Caption: used Polyphen21 and SIFT2. For available original data, after assessing the known epilepsy genes (**Supplementary Table 1**)  Click here for additional data file
Genes (17): SOS1 SPAST SPTAN1 SPTLC2 SRD5A3 SRPX2 ST3GAL2 ST3GAL3 ST3GAL5 STRADA STS STX1B STXBP1 SUCLA2 SUMF1 SUOX SURF1

Column: Table_1.DOC-2-Gene_3
Caption: used Polyphen21 and SIFT2. For available original data, after assessing the known epilepsy genes (**Supplementary Table 1**)  Click here for additional data file
Genes (17): SYN1 SYN2 SYNGAP1 SYNJ1 SYP SZT2 TACO1 TBC1D24 TBP TBX1 TCF4 TH TMEM165 TMEM216 TMEM67 TMEM70 TNK2

Column: Table_1.DOC-2-Gene_4
Caption: used Polyphen21 and SIFT2. For available original data, after assessing the known epilepsy genes (**Supplementary Table 1**)  Click here for additional data file
Genes (17): TPP1 TREM2 TREX1 TRPM6 TSC1 TSC2 TSEN2 TSEN34 TSEN54 TUBA1A TUBG1 TUBGCP6 TUSC3 TWNK TYROBP UBA5 UBE3A

Column: Table_1.DOC-2-Gene_5
Caption: used Polyphen21 and SIFT2. For available original data, after assessing the known epilepsy genes (**Supplementary Table 1**)  Click here for additional data file
Genes (14): UNC80 VPS13A VPS13B VRK1 VRK2 VWF WDR45 WWOX XK YWHAG ZDHHC15 ZEB2 ZFYVE26 ZNF41
